Paper: PMC10945140
Source: Rummagene, which extracts columns of genes from supplementary tables. Genes are given as human symbols even where the study used another organism, and not in the table's order.

Column: mmc1.docx-10-Gene_symbol
Genes (116): FAT1, FNDC3B, TNPO1, PRKDC, OMA1, RASSF2, PRKAR1B, NASP, CDK14, P4HB, KCNH1, ATP2A2, KIF4A, SAMD4A, TADA2A, PAPPA, SP140, POLD1, ATL1, CTNNB1, PRDM2, USP34, CHD7, AGFG1, RBMS3, NSD2, AKT3, TLE4, HIPK3, ABCC1, WWC3, CYP51A1, RALB, LMO7, MYO10, CNST, RNF111, SHPRH, EPSTI1, ATRNL1, NRIP1, MMP9, EMB, RNF121, XPR1, EXT1, ITCH, PPFIA1, LARP4, ARF3, SLC35E2B, KEAP1, CCDC66, SRSF6, TUBGCP3, AKT2, FOXM1, STIL, ARID1B, NT5C2, CSPP1, SIPA1L1, TBC1D14, ETS1, CNIH3, ATXN10, ZFR, USP48, FOXP1, LRP6, GLI2, CANX, ROCK1, MGA, ATAD1, CAMSAP1, ARFGEF2, XPO1, EMC9, INSR, RAB3IP, RECK, GCLM, METTL15, DOCK1, ADAM22, DDX42, DYNC1H1, CPNE1, ASAP1, VRK1, HUWE1, ANKIB1, MTO1, FAM120B, CMTM3, PTK2, DHTKD1, PIP5K1A, SRSF4, ARHGEF10L, UXS1, MFN2, LARP4B, CNIH4, SAFB2, MCTP2, ECE1, BBS9, SQLE, CRIM1, ORC2, ELP3, BLNK, UBAP2, PLK1

Column: mmc1.docx-10-Gene_affected
Genes (129): XPO1, FGFR1, RAB3D, HK2, RAB9A, HDAC4, CEP55, CCNB1, SOX5, DDX5, MAFB, RASSF6, RBM15, LUZP1, KLF6, CCNA2, HMGB2, RUNX2, EZH2, BCL2, MDM2, KLF8, ZFP1, YBX1, LIF, MYC, CPEB1, EGFR, AKT1, PTPN1, CNOT7, STAT3, FOXF1, ZEB2, HMGB1, CDK14, APC2, HOXB6, IKBKB, MAPK7, RUVBL1, CHI3L1, CCNE2, PHLDA1, DKK1, GAB1, SNIP1, TWIST1, MNAT1, PDCD4, HOXB2, YTHDF2, TRIM44, FLOT2, PF4V1, SND1, MAPK1, LRIG1, BDNF, YAP1, MYH9, SLC25A3, KIF3B, E2F3, IL6R, KLF10, CDK6, ATG7, XIAP, KCNH1, FGF2, CFLAR, HIF1A, KLF9, PTEN, IRF2, MCL1, E2F2, SERP1, FKBP1A, MTDH, BACH1, MAP3K9, MIA2, BMPR2, SLC7A11, CREB3, HMGA2, APOA1, CCN1, TGM2, FOXC2, VEGFA, MCAM, KLF12, FZD7, CDKN2AIP, PNN, TGFB2, PAX3, WNT5A, IGF1R, NRAS, CDCA4, TET1, KPNA4, SP1, TRIM66, LATS2, FLI1, PTBP1, LDHA, PDE7B, FZD4, LEF1, ABCB1, SFRP1, DNMT3A, HMGA1, JAG1, STX6, MACC1, FADS2, FOXM1, TRIAP1, ZNF652, SOCS3, IGFBP3, ARL2
